Paper: PMC9131213
Source: Rummagene, which extracts columns of genes from supplementary tables. Genes are given as human symbols even where the study used another organism, and not in the table's order.

Column: WJCC-10-3989.nxml--Unnamed_1
Caption: a weak negative correlation with these markers in TIMER (Table 3) and GEPIA (Table **4**)  Correlation analysis between solute carrier family 2 member 1 and solute carrier family 2 and genes markers of immune cells in gene expression profiling interactive analysisP valueCD8ACD8BCD3DCD3ECD2CD19CD79ACD86CD115 (CSF1R)CCL2CD68IL10INOS (NOS2)IRF5COX2 (PTGS2)CD163VSIG4MS4A4ACD66b (CEACAM8)CD11b (ITGAM)CCR7KIR2DL1KIR2DL3KIR2DL4KIR3DL1KIR3DL2KIR3DL3KIR2DS4HLA-DPB1HLA-DQB1HLA-DRAHLA-DPA1BDCA-1 (CD1C)BDCA-4 (NRP1)CD11c (ITGAX)T-bet (TBX21)STAT4STAT1IFN-γ (IFNG)TNF-α (TNF)GATA3STAT6STAT5AIL13BCL6IL21IL17AFOXP3CCR8STAT5BTGFβ (TGFB1)PD-1 (PDCD1)CTLA4LAG3TIM-3 (HAVCR2)GZMB
Genes (42): CD3E VSIG4 HLA-DQB1 CD19 CD163 CD3D STAT4 IL13 STAT6 IL21 CD79A KIR3DL3 STAT5B LAG3 BCL6 CTLA4 IL17A IL10 KIR2DL3 CD2 KIR2DL1 HLA-DPA1 FOXP3 GZMB CD8B STAT1 IRF5 CD8A KIR3DL1 KIR2DS4 GATA3 CD68 CCR7 HLA-DPB1 KIR3DL2 MS4A4A KIR2DL4 CCR8 STAT5A HLA-DRA CD86 CCL2
